Paper: PMC8080244
Gene lists read by software from the paper's tables and supplementary files (Rummagene). Names were converted to human gene symbols, whatever the organism studied; row order is not kept.

Column: vdab037_suppl_supplementary_table_2.xlsx-Sheet1-Unnamed_1
Caption: Click here for additional data file
Genes (6): MSH6, NF1, NF2, PMS2, SMARCB1, TP53

Column: vdab037_suppl_supplementary_table_3.xlsx-Sheet1-Supplemental_Table_3_Genomic_alterations_with_potential_targeted_therapy
Caption: suggest that a significant proportion of CNS patients have a targetable somatic genomic variant (**Supplementary Table 3**)  Click here for additional data file
Genes (8): ALK, FGFR1, IDH1, KRAS, PDGFRA, PIK3CA, PTEN, TSC2
